Paper: PMC5504025
Gene lists read by software from the paper's tables and supplementary files (Rummagene). Names were converted to human gene symbols, whatever the organism studied; row order is not kept.

Column: 41598_2017_Article_4977.nxml--Symbol
Caption: (Hsp70 and Hsp90, respectively), integrins, clathrin, Ras-related protein Rab5C, and cluster of differentiation factor **1**  List of proteins commonly associated with extracellular vesicles and islet cells identified by LC-MS/MS within fractionated human ICMANXA2ANXA4ANXA5ANXA6ANXA7HSP90B1HSPA4HSPA5HSPA8HSPA9HSPB1GAPDHACTBENO1PKMEEF1A1ALDOAEEF2PGK1YWHAECLTCPPIATPI1PRDX1FLNAA2MRAB5CGCGCD14SMS
Genes (30): A2M ACTB ALDOA ANXA2 ANXA4 ANXA5 ANXA6 ANXA7 CD14 CLTC EEF1A1 EEF2 ENO1 FLNA GAPDH GCG HSP90B1 HSPA4 HSPA5 HSPA8 HSPA9 HSPB1 PGK1 PKM PPIA PRDX1 RAB5C SMS TPI1 YWHAE
